Source: Rummagene, which extracts columns of genes from supplementary tables. Genes are given as human symbols even where the study used another organism, and not in the table's order.

Genes (7): HPRT1, COL10A1, ACKR3, MMP13, CXCR4, GAPDH, CXCL12
Column: 13075_2025_3691_MOESM1_ESM.docx-0-Gene

Paper: PMC12670779
